Gene lists read by software from the paper's tables and supplementary files (Rummagene). Names were converted to human gene symbols, whatever the organism studied; row order is not kept.

Genes (8): LOXL4, PLAT, GDF15, SERPINE2, ITGB3, TGFBR1, MLANA, CXCL8
Column: BJD-184-944-s002.doc-0-Unnamed_0
Caption: isolation for CP‐GEP was also assessed. A more detailed description is provided in Methods **S1**  Methods S1 Processing of the formalin‐fixed paraffin‐embedded primary melanoma to assess the need for macrodissection; quantitative polymerase chain reaction. Table S1 Sample characteristics of the development, bridging and validation cohort. Table S2 Breslow thicknesses, estimated percentages of tumour cells, Clinicopathological and Gene Expression Profile scores and binary outcomes for two different sample input preparations: macrodissection vs. full excision. Figure S1 The Clinicopathological and Gene Expression Profile probability scores of two different sample input preparations: full excision vs. macrodissection. Figure S2 Calibration plot  Click here for additional data file

Paper: PMC8247350
